Paper: PMC4671203 (part 1 of 2)
Gene lists read by software from the paper's tables and supplementary files (Rummagene). Names were converted to human gene symbols, whatever the organism studied; row order is not kept.

Column: ncomms9971-s4.xlsx-BLCA-Unnamed_0
Caption: Supplementary Data 3Rank changes in differential expression post adjustment to purity. Genes differential expression that have made a significant leap forward in rank after adjustment to purity in each cancer type
Genes (122): CLEC10A GYPC PLA2G7 MUCL3 GARNL3 MUCL1 ABCD2 ABCA4 SLAMF8 SPRR3 KRT81 SERPINA1 PLEKHO2 ACP5 KRT34 CLEC5A SAA2 RC3H1 TSNARE1 FGL2 TMEM70 P2RY12 CRELD2 CHI3L1 MUC21 PAGE2B KRT85 CIMAP2 PSME2 FMO3 LBP ICA1L SPHK1 OSCAR SPINK5 CAPS2 LIMK1 FAP MTHFD1L CPLX2 IKZF4 RGS19 TAPBP ODAPH PRSS1 MOAP1 SLC19A2 ACP2 SIGLEC7 RGS20 GYS2 CXCL5 AGTRAP TDO2 DNAJC27 ENG NCKAP1L TRPM8 CCDC141 AP2S1 CHRNA9 CSAG3 RERE ENDOU ARHGAP6 CASZ1 MMP9 P3H1 SIGLEC5 FCGR1A CLDN6 CELF2 VIL1 GPR84 TMPRSS11B CD80 DCAF4L2 DSCAML1 HSP90B1 LYVE1 ROS1 GUCA1C GBP5 TAP2 WDR6 PAEP PTPRN RCSD1 FLVCR2 KLF3 SLC26A5 MAGEB2 CLDN14 KCNA3 WARS1 KLK13 MAGEA8 SLC13A5 CSF2 CYP27B1 LONRF1 APOC1 GRAP2 DACH1 CRNN SH2D3C DDX17 ZNF536 FCGR3A TMOD4 IFI30 NLRP7 ARSF LRRC15 RNF103 SLC11A1 ZEB2 CHD5 DPT ARPC1B ATP6V0D2 IL4I1

Column: ncomms9971-s4.xlsx-BLCA-Unnamed_6
Genes (107): PRC1 ABCA12 POU4F1 KRT3 KLK7 CYP2C19 CD164L2 UBE2S FAM25A HAGHL KRT31 BICDL1 FER1L6 KRT78 FBXO43 ZMYND10 CCDC78 TEDC1 NHERF1 PGLYRP3 PGD OTUB2 SPRR2G VCX3A PENK MRPS12 GSTA2 ISL2 SLC5A1 TXN IL22RA1 KLRG2 MYLK2 PDZK1IP1 GPR78 TLX1 DHRS7C CSTB MAGEA1 EXOSC4 CNFN CYP2C18 DSC2 IQGAP3 LIPK KLK8 WFDC12 CENPM DHCR24 NAA20 TMPRSS13 CKS1B CPA4 CKAP2L IGFL3 TMEM160 DIAPH3 KLK9 ARHGAP11A FGB C5orf46 NICOL1 IGF2BP1 EFNA3 CDH16 TMEM63C RECQL4 LYPD2 ATP6V1C2 MYT1 GBP6 HOXB5 ZIC2 EN1 KCNIP1 KLK6 ATP12A VCX TMEM190 NME1 DSC1 HTR6 RHPN1 CEP55 TGM1 SOX21 ANGPTL5 SPC24 TEDC2 DSG1 NPAS4 SERPINB7 RAET1L NXPH4 CRHBP IL20RB SLC5A10 ESPL1 LY6G6C S100A14 DEPDC1 VGF CENPF ANLN ACTL8 HOXB9 HOXB6

Column: ncomms9971-s4.xlsx-BRCA-Unnamed_0
Genes (120): OLFM3 FERMT3 IRF4 H4C3 APOBEC3C GNG2 ARHGAP25 ZFP42 DOK3 UCN3 RPS4Y1 SIGLEC7 LIN28A LAPTM5 INPP5D CYP2A13 DDX3Y MFNG C6orf15 TM4SF20 EIF1AY H1-5 H3C1 IL18RAP TCF7 COL11A2 LILRB4 CLIC2 PAGE2B PARVG TNFRSF9 GIMAP4 SBSN ITGB2 FGL2 ZC3H12D COL9A1 CD86 CHRNA9 RNF113B STAR TRH LCE1C H2AC4 XIRP2 SSTR3 APBB1IP GHSR H4C2 PILRA RIPOR2 H2AC12 MSR1 FGL1 TGM4 GLYCTK S100G IL7R SLC1A6 IFI30 SP7 STAT4 SPINK1 H3C7 KLRK1 PRDM8 KRT1 GIMAP7 CYP2A7 SCGB1A1 GDF9 PDCD1LG2 FSTL5 NCAN SFTPB KCNA3 GRAP2 H4C1 GIMAP6 SLC9A9 CR1 MAGEA8 SPI1 SLITRK1 GIMAP1 GIMAP5 FLI1 NAPSA H2AC21 ITGAX CCDC69 KRTDAP CYP19A1 KDM5D TNFRSF17 STX11 FPR3 POU3F2 GAB3 LHFPL4 GPR15 PCDH10 HSD3B2 TNFRSF8 RTL1 GIMAP8 H1-4 FLG2 IL21R PTGER4 FAM9C SAMSN1 PAGE1 NLRP1 KLRB1 SLAMF8 TNFRSF1B UGT2B4 NOTO VSIR

Column: ncomms9971-s4.xlsx-BRCA-Unnamed_6
Genes (72): TKTL1 XAGE3 TNMD SCG2 ART4 MT1M PZP CDC20B MYH2 CAV3 DPRX TCF21 PENK SLC36A2 LAMB4 ACSBG1 FSD2 ASCL2 S100A7A IGFBP1 APOB CCDC7 ACSM3 PLP1 TH UTY TNNT3 KRT31 MYOM2 ACSM2B CHCT1 CD79A KLHL4 SHISA3 PROK1 BTN1A1 CYP1A1 FBXO40 CXCL13 ZSCAN4 CYP11A1 ABRA DBH SSTR1 PPBP NOS1 MYH1 PHOX2B PLA2G2D MET GSTM5 GABRA4 VSTM2A KCNF1 AADAC CSN1S1 COL25A1 HPR MYOC NMBR CAPN11 PPEF1 FOXI2 MCHR1 AMY2A ALDOB DIO2 LHCGR GDF10 EGFR HPD C11orf87

Column: ncomms9971-s4.xlsx-COAD-Unnamed_0
Genes (204): TMEM151B FAM107A CNRIP1 CYRIA SH2D3C CYSLTR1 CYP2J2 ANK2 FCGR2B GIMAP4 G6PC1 CADM3 IL16 PMP22 LILRB5 HCLS1 KCNA3 IGF2 TDRD10 CD209 SOAT2 RASSF2 TNXB SLC7A14 GSTA5 TREH TTC36 PNMA5 GPX3 SEMA3G GIMAP1 GSTA1 ANGPTL7 SLC2A5 ABCG8 ABCA6 ADCYAP1R1 KRT222 ADAMTS1 VASH1 NPR1 DCLK1 CDK15 BTK EVI2A GIMAP8 MAB21L1 LSP1 CUBN SLC28A1 ABCG5 MS4A10 RCSD1 APOA1 TCEAL5 TASL MAF JPH4 P2RY12 GSTA2 ZNF154 CMA1 MIXL1 PIK3CG SLC7A9 RERGL CYTH4 UGT1A3 GIMAP7 NCF1 SLC15A1 VSIR SSTR3 ACSM5 KRT24 SLC2A2 CNTN1 IL10RA SGCG DPEP2 VEGFD SUSD2 TMEM273 OAT SLC13A1 APOB GIMAP6 CEACAM20 LIX1L P2RX2 LIFR ADH1B MAL PLB1 LYVE1 ARHGAP15 HAPLN4 PCSK2 CLEC5A CD27 HTR7 FBP1 CCN4 ADGRB3 HEBP1 MAS1L WAS CYP3A4 GNG8 SLC5A4 CLEC9A ALDOB FLI1 ADAM12 CPO CD300LG ACE STK32B SHBG SULT2A1 CALCB PDE2A SLC5A12 FAM180B APBB1IP CFP HAPLN3 ASAH2 BAALC KCNN3 KCNJ13 ZEB2 FEV PDE6G TLL1 APOC3 ENG LY9 SFRP1 CCN5 FMO1 RORB SLC24A4 SLC17A7 CCR2 KCNA1 GSDME ZIK1 TMPRSS15 SLITRK2 ABCA8 XPNPEP2 SLC11A1 CLEC4M PI16 SSTR2 MRC1 JAML LILRA4 AGXT2 ABCB5 ABCD2 ACOT12 TIPE2 PKNOX2 SLIT3 MRO GNG2 TAMALIN A2ML1 C7 RASGRP4 FOLR2 PEPD MGAM CCDC80 SLC9A9 P3H1 CFHR1 SHE CYP3A43 PRKCB APOA4 GYPC SLC10A2 GFRA2 MPEG1 ENPEP CLEC10A CLVS2 JAM2 ABI3BP ASTN1 ASPA STAB1 CD48 SAT2 PTGR1 PPP1R16B ENPP7 PIK3R5 CLEC4G DOCK10 LRAT

Column: ncomms9971-s4.xlsx-COAD-Unnamed_6
Genes (52): MLXIPL FABP6 CHST8 SCG3 FGF19 HTR1D TULP3 REEP6 SLITRK1 CELA3B MMP10 REG3G TMEM41A SFTPD HCN4 KCNB2 SLC6A20 C1orf105 SULT2B1 REG3A NCAN DPEP1 HOXC11 DUOXA2 KISS1 TM4SF4 CACNG7 SLC30A2 ABCC2 LRP1B DSG3 PIK3C2G FAT2 FOSL1 FLVCR1 SEC14L2 ZMAT4 NR0B2 HPCA NNAT MME CHGB SUN5 SLC6A15 GOLT1A ZFR2 CHRNA4 SLC10A4 CLCN1 PDZD7 TIGD3 TNFSF15

Column: ncomms9971-s4.xlsx-HNSC-Unnamed_0
Genes (472): CCDC40 DDO MUC6 ANKRD55 KRT79 UBE2J1 EBF2 CXCL12 S1PR1 AQP1 C10orf95 UCP2 FNBP1 CSF1R CNRIP1 DPP4 KLRB1 RASSF2 DNASE1L3 CFAP52 DNAH12 TEKT3 P2RY12 DNAAF8 ABI3BP HOATZ ACSBG1 ARHGEF6 PPP1R16B IQGAP2 AOC3 CCKAR TMEM232 DOCK8 SPAG6 TRIM31 KRT27 HTN1 ACSM6 KRT25 KCNA3 IPCEF1 CERKL AMY2B GOLGA6A P2RY14 NAAA CASS4 MAS1L CDHR3 MDH1B PSAPL1 CDHR4 DRC5 TMEM231 EIF4E3 ITGA8 TOGARAM2 FLACC1 STOML3 NPTX1 RGL1 RASGRP4 ARL6IP5 RSPO1 NR5A1 FBLN5 CAPS CNGA4 TEK GAS2L2 ARHGDIB LILRA1 LRRC18 GIMAP8 CCDC13 AHSP CHI3L1 FAM124B GSTA2 RSPH9 GPR55 FABP9 MAP1LC3C SMR3A MPEG1 DNAH9 VWF AVPR1A GIMAP1 GIMAP4 ZNF154 C7 DNAI2 KRT39 ABCB1 DIO1 STARD8 FGD5 FCRL6 ADGRE3 APBB1IP PEG3 MYCT1 CFAP45 TRARG1 SLC25A35 ZNF385D CFAP95 IQUB PTGFR JAM2 C6 ARHGAP18 IFT172 F5 AKAP14 A2M SEC14L3 BST1 CFAP107 CD14 FBP1 TAF7L CST5 MUC7 IKZF3 PM20D1 GPR34 MYH15 FAM78A CYP19A1 MAN1C1 DNAI4 PLD4 DNAH7 KRT71 PCSK1N PKLR CLNK LCN1 RCSD1 TMEM212 ZNF366 VWA3A ATP1A3 MORN5 NHLRC4 SPNS3 WDR38 PTGDS NAIP GALM LSP1 SPHKAP RSPH1 SIDT2 MAP3K3 FES ANGPTL1 TBXAS1 TNFSF12 EFHB FGF7 ZNF835 AK7 SCN7A KCNA5 ZNF671 CFAP299 ITPR1 PDZRN3 DRC10 GOLGA6C KRT35 COL14A1 ST6GAL1 CD40LG CFAP77 GIMAP7 ODAD2 BHLHE22 CIMIP6 DNAI7 MMRN1 KRT82 INPP5D PHACTR1 FAM81B FBXO15 MOGAT2 KCNQ2 TMCO5A PLEKHG7 MUC13 AWAT1 UBIAD1 GYPC SEMA3G AADACL3 DNASE2B LRRC10B TTC21A CCDC81 PIK3CG ATP8A1 TMEM190 RNF125 CLEC9A DGAT2L6 LILRA2 SGK2 TENT5C CFAP221 FRMPD2 FADS2 CYSLTR1 CCL23 OLFM4 TLR4 ECT2L DTHD1 EPS8L3 SHOX CLEC14A HSD11B1 ACVRL1 GOLGA6D AMY2A DRC3 FLT3 DHH SNTN FAM20A ZMYND10 CCDC17 C3 PIH1D2 FOXP1 SNAI3 SELP RHOJ ABCB4 SIDT1 TTC29 PDE1B TMEM273 PDE7B RASGRP3 GPR26 FGL2 ARHGEF15 CISH SPAG8 DNAH6 CX3CR1 PPM1M UMPS ABCD2 RPTN KDR LILRB5 DIPK2B AWAT2 C1orf87 KRT83 CCDC69 CALHM4 PNMA5 PECR RIPOR2 TPK1 ACE CCL15 SLC5A5 CFAP65 ABCA6 SBK2 FABP7 RIBC1 CFAP73 SLC31A2 SOAT1 PDE1A APOBEC4 COL6A6 CCL27 AADACL4 LRRC46 CA6 CFAP263 GAPT LDB2 LY6G6D CFAP161 SLC40A1 CCL2 CILP TTLL10 PIK3AP1 MGAT4A VWA5B1 DRC7 DNASE1L2 SAXO2 RAB37 CCDC33 OSCP1 NEUROD2 FUCA1 ITM2A AGTR1 TKTL1 TTC16 GFRA2 PODN FAR2 STATH ANXA6 TEKT2 ADA2 UGT2B28 CCDC141 CCR2 SLC22A4 SPATA4 PIERCE1 CD1C FGF19 CD200R1 PPIL6 ENPP2 LRRC43 PNPLA5 LRRTM1 IL9R SLCO2B1 SPATA13 P2RY13 FOLR2 KLK1 CFP FCGR2B VWA3B CELF2 DYNLT4 TCHHL1 FAM13C ECSCR LMAN1L NFATC2 CFAP141 ARHGAP6 ZCCHC2 HERPUD1 GPR162 ODAD4 TARP ARMC3 RAMP3 VSIG4 SERPINA3 KRT34 RNASE8 C22orf15 RP1 ACSM5 KRT31 CDH5 SYNE1 WDR93 MYCBPAP TMEM72 CSF2RA SPMIP6 DNAH3 HTN3 LRRC23 ROPN1L CCDC89 ALB HYDIN GIMAP6 DYNLRB2 DNAJB13 OLFML1 CIBAR2 CST1 SPINK9 CD5 TTLL9 CEACAM3 ALOX5 DNAI1 SCUBE1 PPM1K LMO2 SPATS1 CYP4F8 RAB27A LMNTD1 IL3RA PRPH2 SPN TIMD4 TLR7 FAM162B IL5RA CFAP90 IGDCC4 JCHAIN LYG2 RSPH4A CFAP206 ERMN CST4 KIF19 PECAM1 GIMAP5 GFRA1 SAA2 FAM107B KCTD12 XBP1 SNTB1 DPT KCNE1 ATP2A3 KCNRG SOD3 SLC49A3 UGT2B11 CLEC10A EMCN GRAP2 KCNMB1 RSPO3 HSD3B1 C1QTNF3 MEOX2 CCDC78 ATP10A CTSS ZEB2 PRG4 DNAH10 ANK2 CFAP276 ABCA8 ODAD1 CST2 CD226 SPEF1 CFAP100 ANKMY1 TNFSF13 HNMT ZBBX ADIPOQ CDC20B C6orf118 CFAP184 FGD2 DRC2 SAMHD1 C8G C1orf141 SARDH ELOVL3 HAO2 FMO1 FLI1

Column: ncomms9971-s4.xlsx-HNSC-Unnamed_6
Genes (230): SLC35A3 GNMT HSPA14 TFF3 ZAN COL24A1 AIM2 EGFL6 CXCL10 SLC25A21 MMP12 SLAMF8 TMEM61 BCKDHB IRAK1BP1 LAIR2 ITGAX MMP8 TNFRSF4 TSPAN6 TMEM92 SYT5 MEP1A RAC2 BMP1 NID2 CFAP251 PROC SIGLEC12 LILRA6 CLEC4E ST6GALNAC6 P2RY4 STAC2 IL15RA LIM2 PDZK1 SLC26A7 PLPP4 SDS PAX9 MYO7A TUBB3 LILRA3 TSBP1 FAM47E POSTN NLRP10 IL2RA MICB SLC17A9 PARP12 NTRK1 ELAPOR1 CHGB ZBP1 C10orf67 BMP8A GBP5 CPXM1 PSTPIP1 MATN4 CHST11 PLA2G7 TRIM15 CD24 IGFL3 RGS19 CPZ LRWD1 LYPD1 NLRC5 CXCL11 TSLIG2 ZNF469 FGF5 ADGRE1 DDT TRPM1 PSME2 FA2H IDO1 TMEM26 PARP14 HSD11B2 ZIC5 TRNP1 KIF4B GFI1 CHN1 STAT1 COL11A1 CTLA4 ITGA11 SLC30A10 FCGR2A LRRC3B CD300LF ODAM COL1A1 GPM6A LAG3 ACSS2 DRC9 TMC8 SIGLEC7 DOK3 PAIP2B CCL26 ALDH3A2 SCGB2A1 ESM1 HSD17B13 CXCL9 COL5A3 MMP14 HSD17B6 IFIH1 ENPEP MNX1 KMO IFIT3 TDO2 RIGI PACRG TMEM52 IL4I1 CDX2 GREM1 ADAMTS14 FN1 COL3A1 FOXP3 STK39 SEMA7A AQP9 RSAD2 SERPINA9 IFI35 GNLY PSMB9 CCL20 HOXC13 HK3 EPSTI1 AGBL1 SPACA9 HSD17B3 FXYD4 STK10 SLC14A1 SOST FAM86B2 NR6A1 ADAMTS19 COL5A1 FNDC1 GMDS ATP6V1B1 ADAM8 FADS1 ALAD ACAN IFI30 TAP2 COL4A2 GRIA4 BLM ACADL MYH7B TIGIT SH2D3C COL8A1 TCEAL5 ABCC6 GRP ADRA1B GRAP SLC15A3 WDR54 RTP3 OAS2 ATP5MGL PLA2G12A ADCY8 CERCAM PPM1E GSDMB SP140 CXCL13 CCL5 ISG15 SPP1 CHIT1 CFAP157 TNFRSF9 ANGPTL6 SLC11A1 GRM5 ADAM19 COTL1 PTCH2 CGB5 VASH1 CETP RGS4 TAP1 ENG UBE2L6 TIPE1 CCL11 LIMD2 KIF26B FMNL3 MMP9 ACP5 KHDC1L SCGN PPEF1 APOC1 CMPK2 MOGAT1 CD80 MYO9B SH2D2A C21orf58 STAT2 SNCB WNT2 COL2A1

Column: ncomms9971-s4.xlsx-KIRC-Unnamed_0
Genes (892): TSPAN10 SST GRIN1 PI4K2A KCNF1 PCDH11X KCNK7 NFKBID DDX51 WNT4 SHISA4 SCARA5 INF2 EMILIN1 SNCAIP ISLR2 GMDS DNAJC17 CNTNAP4 HPCAL1 CYP2D6 APCDD1L CPSF7 HES4 PANK2 RALGAPA1 HBEGF WDR5 NPRL3 CDK10 LPAR1 PTGS1 CCDC38 LGI3 RORC AKAP5 VLDLR HCN3 CDHR3 CMTM6 CHAT CYP2S1 ADGRB1 ZNF491 MOXD1 SLC22A11 EIF1 TMCO6 LRRK2 ZSCAN21 KHNYN CARMIL3 ADSS1 APEX1 FBXL20 DISP3 MATCAP1 PCDH7 IGBP1 CIMIP2A CLCN2 TEX15 ENPP6 ADAM7 FBXL16 KCTD12 TNC ZNF384 ZNF343 AVPR1B ARHGAP33 OSGEPL1 STYK1 CDH7 CELF4 FAM174A NTSR1 HAS2 TBC1D3H SRPX2 TRAPPC2 MYCBP ZNF219 SERPIND1 COL27A1 AFG3L2 SAFB2 NCCRP1 CLN6 RSPO3 CD36 ZSCAN2 HACD4 RETREG1 CPVL ERC2 MYOZ2 RYR1 GABRG3 RASL11B SH2B1 ZNF548 OTUD3 CCHCR1 ATP5PD SLC12A8 ESD AKAP8 IRF2BP2 LTBP1 AGRP POMC SGCZ CABP1 LRRC18 BAIAP2L2 EPB41L4A GGNBP2 PHC1 NDRG4 RSL24D1 FBXL8 ZNG1F IL1RN ELP2 MYO15B PHACTR1 TRIM63 RPAIN PGD SPAG9 OXA1L RGS2 SGCG CATSPERG MAPK12 TMPRSS11A ZNF205 EPHB2 ANG TMPRSS9 CACNA1E CR1 PACC1 EXOSC2 VSTM2B IL11 PRKAG3 MIXL1 GREM2 FAHD1 SYT8 PNOC LHX9 TENT5C WDR24 ANGPTL6 GEMIN8 ANKAR NKD1 ACSL4 EXOC7 PGLYRP2 PADI1 CFAP36 CFHR1 RNF144B KCNS2 ADH1B PHTF1 SPRED3 PROKR2 PRR5L ZNF764 BCAS1 ALPL ZER1 INHA TRIM13 ARHGAP42 TLCD3B FAM180B PPP1R1A LRRC39 CAMSAP1 MRI1 TLR1 MCF2L HHATL PRKACB CCDC110 PDE6G PRKCB DPP4 POTEE LSM14B LRRC37B ATP13A4 ZNF653 SYK B4GALNT1 OTULINL TCEA3 NR2C2AP ST7 FRG2B PHLDB3 C1QL4 GPR61 ELOVL7 ENOSF1 DHPS GRP NMUR2 ZNF3 PDGFRA KRT81 DYNC1I2 OLFML3 HS1BP3 IKZF3 LYPD1 KIAA1210 CHP2 MYO7B CDK18 TMEM154 MYO7A SOX30 JPT1 WDR33 H1-3 PDE4DIP PACS2 CNTLN ZNF101 CLCN6 HOXA4 BOD1 RARA DLGAP3 VAT1 RPS6 CLEC18B SLC29A4 ECSIT METTL27 ZNF574 GCH1 FETUB CCDC85A CLEC4M PDGFD KYAT1 ANKK1 SELL KLHL31 PAX5 DIP2C ABCB5 WNT5A RPS6KA1 RABL2A ZNF462 CD82 TPM4 NCAPH2 PTP4A2 WDR49 VTI1A FUCA1 HPS5 SLC22A4 PCBP3 ANKRD2 PAPSS2 VDAC2 S100P ENPP2 WNK1 OMD KRT17 AUTS2 CHAC2 MASP1 UBE2E3 TOX BMF ARPC2 TRIM7 SNCB MTMR8 NUP35 LMNTD2 DSCAML1 SPATA18 PPP2R2B GPATCH1 DIRAS2 SLC30A10 USE1 SCG3 OR2L13 TRIM52 CREB5 CCDC9 FLRT2 TMEM198 UBA5 PNPLA7 ZNF525 ZNF595 NUMB KCNJ5 UCKL1 DPYD CLDN11 USP27X RIMS3 CLEC18A LRRTM4 ICMT FRAT1 MLXIPL HAAO PGBD3 TNIP1 OMG ZNF607 ZNF830 FGL2 C17orf107 OVGP1 CLEC6A NKAIN2 NSA2 ATP7B TIMM44 GSTT2 SLC27A1 PSMA5 FEM1A AGAP1 ISLR SPIRE1 TPPP PAX9 TRIM72 NADK KLK4 ZNF566 PCBP1 OSBPL1A LRP5 ABCD4 CKM LDLRAP1 ZCCHC14 LETMD1 NUP93 EZR KDM4B PLVAP ALDOC KCNE5 RAB39B BARX2 KCNN1 PKD1L2 ZNF529 ZNF785 DUSP2 TXK PLXDC2 CCDC150 C18orf21 PRPF38A CRIP3 PFKP RPUSD4 TMEM233 PCBP2 DHH MOG TP63 BET1L COL14A1 ITGA6 CPNE6 NFATC2 VPS11 TRIOBP HMGN2 CCDC43 DRC4 NRTN CMBL RUSF1 ADGRD1 CPLX2 TPTE2 AFG2B KRT18 NCAM2 LPCAT2 RFX5 MAP2K7 AQP3 EDNRB ZNF263 MACO1 TSC1 RBBP6 BDNF SIGLEC11 WHAMM SAMSN1 GALNT12 MRGPRF SLC28A1 DYNC2I2 ZNF160 DUSP22 DCN CCS RLF SLC25A14 UTP4 H1-4 CIB4 DRAM2 PABPC4L CCL8 PARP16 ZNF382 COX4I2 KCTD19 TNNI3 APOL4 TSLIG3C DCC TAF9 NOXA1 NKAPD1 CCDC27 TMEM164 TUSC1 DOC2A UNK WDR54 CCN2 PKNOX2 B3GALT2 TBC1D13 KDM3A PTK2B LIX1L DSE CNTROB PENK CRP CORO2B TMEM158 TLR5 FBXO17 GP9 PLAU SUN1 ADM MPPE1 C2CD2L ZFP42 SEMA4A WDFY2 SLC45A2 MUC17 BAK1 PID1 PLEKHA1 TMEM86A LUZP2 YPEL4 FCGBP SLC25A27 CES1 IPCEF1 ANKRD35 PAQR8 RPL3 GREM1 ACTBL2 CCND1 GDPD4 RBP7 CCL11 PREP SMPD3 LUM HK1 CFDP1 GRM4 HIPK2 PALLD C19orf44 ZNF84 KCNU1 SIDT1 PCGF1 HS3ST3B1 CHST9 RCBTB2 HSPD1 ASCL2 CCL23 DNAH11 FHIP1B PZP CXXC1 SLC5A8 PASD1 PNKD CHD3 ROS1 ZNF397 RNASE4 STH LMTK2 ANKRD37 ERF ATG7 RHOB ZNF518B IQSEC3 POLR1D SELP TSPAN9 KLF8 MAVS MRPS18C SCMH1 FAM89A LITAF LCK RPL22 UBTD1 EPS8 FNDC8 OFD1 F3 GATA4 STX3 POLL SNRNP40 NLE1 RELN POPDC1 CNOT9 PRKD3 ABHD6 VDAC3 MAST4 DPT NCKIPSD NR2E1 PTPRO NTSR2 CWC25 XAGE2 NLRP6 GLIS1 STIMATE SDCCAG8 ALDOA SCPEP1 SLC22A5 UBASH3B TMEM135 FBLN1 VGLL3 UCP2 EDN3 VWA3B UCN H2BW2 ANXA8 SCGN CHERP SNX5 IMPG2 COX7C PLEKHG7 GAS1 MIA2 PAAF1 CCDC78 ZNF189 SLC1A6 CEACAM5 HPCA MICAL3 SCN4A CFAP90 ALOX12 TRIP10 FLYWCH1 CCDC59 ADH1A PRSS38 C7 GATD1 PPP1R3G NPM1 SLC17A4 MPI UTP20 BCL2L14 CCDC142 SLC7A6 DNM1 STPG3 GAS7 MMP23B DYRK3 IFRD1 MRC2 MAPT LGR6 ZFP30 LSM14A ARHGEF3 ZNF768 GABRQ NEFH ARHGAP32 ZNF155 CNN2 RPF2 ZFYVE19 HTRA2 COQ4 MBD1 EIF4EBP3 BPI CES3 ATP11A STK38L HINFP GALNT14 ACBD4 ADAMTS6 STK26 CYRIB TLE4 PER2 AXIN1 NACA2 KCNK13 CREBBP PTGER4 RTKN GALNT6 RFX2 MMP24 TAOK2 INSR LRP2BP ZCCHC3 ASPHD2 RANBP10 STRA6 SLC18A3 SLC22A16 FLCN PCSK4 ENDOG FANCC KDM6B PRELP ZMAT1 OSGIN1 FMOD MXI1 PRDX1 QRFPR RASL10B P2RX2 WDR90 SLC5A1 SCNN1B MMD GHDC SLC10A5 CCDC69 SULT1C4 MRPL32 TRUB2 FAM163B TNN SIX2 ASB11 ACAD11 CATSPER3 ABCG2 CREB3L4 CH25H GAS2L2 ZFP36L2 ATP2B2 RAB23 CD302 CACNA2D3 PAN2 DAZL RGS9 LRRC14B NOP53 GFOD2 KCNH8 PTX3 DCLK2 ST8SIA3 CPA1 PTCHD3 TAF1D ATP10B OLIG2 FAM13A MBTD1 CDH23 ZNF226 FAIM2 NUMA1 PINK1 OSBPL3 TSHZ1 S100A4 DCTN6 SEC11A CRAT TAS1R1 IL5RA KCTD11 TRAP1 STXBP1 DNAJC1 TWIST2 PIP RIPK3 KSR1 NKAIN1 KCNK10 GPR68 PELI3 BCL2 TAX1BP3 RGS5 S1PR2 PTPRM BCAN ENTPD3 ARHGEF7 RSL1D1 TNPO2 ABHD1 ANXA13 SLC5A4 ATP2A1 NMB SPATS1 GMEB2 NRG2 TIMM9 SLC38A8 PMM1 ANTXRL PDE8A PLA2G4A STAT1 CEP152 LDAF1 PKHD1L1 DARS1 SCNN1G ABTB3 PTGER1 GRM5 NDST3 SFTPB ACADL LRP8 ILF3 MAP3K13 KIRREL1 ENTPD2 MTMR11 TARS3 CFAP58 VEGFB ELMO2 BTNL9 ANO4 LAMA5 ALKBH2 TJAP1 EHBP1 TMEM145 PTDSS1 ANO7 LINGO4 ZNF473 CNNM3 HTR2B FASTKD3 JPH4 SEMA6C CAPG ADRA2A FAM110C CPLX3 SECTM1 ABCB6 BAAT LIN7A DNAJC22 FGD3 YIPF1 TRAPPC10 SCN4B NRXN2 SOHLH1 BAG2 LRRC36 CX3CL1 SELE TM2D3 PPP3CB KRT8 SNTA1 ADAM23 DYNC2I1 AGBL3 PRR22 HIC2 NOSTRIN MTA1 C4orf51 ACSBG1 SLC4A5 B3GNT9 CCDC42 CEP43 KDSR ZNF622 ACSF2 ZNF302 HPSE ZNF784 CNMD DENND1B CDON GIGYF1 TNFRSF11A OTUD7A DRD4 ADM2 ST8SIA1 FBN2 HSD11B1 CDO1 ASB14 ZCCHC8 RBMX RIT1 TNFRSF10D SLC47A1 P2RY2 SLC2A4 ELAVL3 PPP1R13L SSTR3 FOXN1 PLPPR3 ODAD4 ELAVL2 SLFNL1 ASPRV1 ZNF114 NPAS1 ZBED2 CNR2 SNX18 TTC31

Column: ncomms9971-s4.xlsx-KIRC-Unnamed_6
Genes (1123): CALHM6 LRTOMT ARHGAP9 OAS2 PEBP1 PPARA CCR2 TRANK1 CEL IGSF6 CXCR1 NLRC3 CHSY3 IPMK CDCA5 CYTH4 SPRYD4 ADGRE1 PLXNA1 MARCKS LILRB3 FAM78B CXCL16 RFTN1 LOXL3 OSBP FOLR2 SHC1 FREM2 ERBB2 C19orf38 TMEM80 PNPLA4 LPAR5 LAG3 CYBB CDKL1 IRF4 HIBADH ETFDH PPARGC1A CTLA4 LGALS9 TTC24 ZNF620 CCDC121 SCUBE1 MAGEF1 NEK2 UNC13D NTN4 SH3BP1 IL15RA TBC1D24 CMTM2 SLAMF6 MRPL35 TUBGCP4 CYS1 FGD6 LAX1 BCL2A1 DNMBP CELSR2 GIMAP4 IL26 MOAP1 NKG7 VAV3 CLEC4E PLXNC1 BAG1 WDR72 MORN4 TNFRSF9 BCAM GSDMA JAK3 CA2 SPN LIPA SLC15A3 SIGLEC9 LRFN1 HVCN1 SMAP2 IVD WDSUB1 FXYD5 KIT PRF1 OXCT1 APOBEC3C IL12RB1 MAPDA RNF166 ITGB2 HOXA6 SDHD GRK2 NSUN7 PDP2 CCR5 RNASE2 GRIN2D FAP ARHGAP24 NDUFC2 BTN3A1 DUSP10 CD37 FOXM1 UBD TBC1D10C C1QC LRRC1 SDC3 GFM2 TMEM156 JUP EVI2A LNX1 GPR174 GIMAP1 DEF6 TCTA DGLUCY ARHGAP45 OCLN ISL2 CRLF3 KRT36 KIF19 CIITA BBS1 TIFAB FCAR CEBPB OLFML2B SNTG1 CD48 KLRC3 PSTPIP1 KBTBD12 SLFN12L SLC25A17 LGALS9C PTTG1 CYRIA CCDC102B GRAMD1C CDC14B PARP14 GNG2 FKBP15 TRAF3IP3 CD53 NMI PDHA1 CEP55 EPM2AIP1 GLS2 EPYC ZNF709 SIRPB1 VAMP2 LILRB5 TNFRSF18 ETV5 CXCL11 RCSD1 APOBEC3G MTX2 CD276 ENTPD1 P2RY10 FCGR3B ITGAL PABPC1 RASGRP4 CATSPER1 LIMD2 LAT2 TNFRSF8 MFAP1 ADAP2 PLCB2 DERL3 CD9 CDS1 FCRL3 CHI3L2 GRK3 C5orf47 ZHX3 CD6 B2M STAB1 GPR84 MS4A6E NCF4 NAA11 ICOS APOL3 CEBPA SNX20 GTF2IRD2 CRTAM PTPRCAP SUCLA2 PEA15 FGD2 SDHAF4 PEX7 UBE2L6 APOBEC3D CKLF FPR3 LSP1 WDFY4 CLCN5 GMPR2 LIMS1 ITGA5 OSM CCNF CASP1 KLRB1 CORO1A COL4A4 CLDN4 SLA2 DNAJC19 DOK2 TAP1 PFKFB2 GBP2 SPIB HECA ARL3 AQP9 HOXA7 ARHGEF6 SH2D4A MOCS2 CFB CGRRF1 TGFBI CCR4 NCF1 IL17RE P2RX5 SOD2 FMNL3 PRKAB1 PREPL SHOX2 TNFSF8 ALOX5 CSF2RA PIGV GTSF1 FCER1G WNT1 FKBP11 OSCAR CD4 HTR7 ANKRD44 APOL2 CENPL TACC3 SIGLEC12 CAMK1G E2F8 PLEKHO1 EXD2 CXCR5 RASSF3 APP DCANP1 DDX1 MMP16 CLIC2 SULF1 GPSM3 XPA HOXD8 APOBEC3H MEFV PAGE4 C1orf54 CRYBB1 POU2F2 TSPAN32 MKI67 STAC3 NCF2 SASH3 GBP6 HTRA4 PABPC3 NUBPL SH3BP4 SPHK1 GPR34 SIGLEC1 SYNJ2BP TRAF1 HASPIN ADCY6 RBBP8 EPCAM LILRB2 PLAUR YBX1 DOCK2 GZMM BMP3 PTPN22 CASP5 ARHGAP25 RPGRIP1 ERG28 WAS GPR65 PARVG FOXP3 FCRL1 AOAH CEACAM4 XIRP1 KLHL6 SLC25A12 FYB1 NEBL EVC SH2D1A SLCO2B1 CELF2 COL1A1 KRABD2 APOL1 ADGRV1 CAB39L GBP5 PTPRE GPR82 POSTN KBTBD8 RCN3 NLRC4 BLM PVRIG WFIKKN2 PLB1 ARRDC5 TMEM8B SYNGR1 ZP1 SGK2 MED9 SERPINE1 ZNRF3 DLAT LGR4 IFNAR2 GNB4 BAHD1 RNF213 UQCRC2 CD38 LDHD ZEB2 CHST15 THTPA ARPC5 ARSD ZMYND15 SLC11A1 TMPRSS6 SIGLEC7 LPXN PCCA ITGAM PLD4 WDR20 FAM47E CLDN10 XCL2 MAFB SAMHD1 GBP4 CRACR2A ATP6V1D TOM1L2 HDAC11 COL1A2 APOL6 STAP1 MLNR TIPE2 MSL3 GAL3ST4 TIGIT MARCO GLIPR1 BMAL2 DHRS11 CTSS CXCL13 THEMIS MMP9 CGN DLG3 COL5A2 GNAI2 WDR31 CD72 TWF2 ACSL1 CLEC12A CHIT1 CD3E BTN3A3 THRB TYROBP MGAT1 KIF13B GPRASP3 CACNA2D4 TNFAIP3 REG1A RCN1 EBI3 PATZ1 FAM161B CXCR2 LCMT2 CD244 ARHGDIB BPHL AIF1 IL2RG CD86 LGALS9B AP1S2 LLGL2 EML5 HOXB8 SLC9A9 FAM177B BMP2K ADHFE1 CD80 IL10RA IKZF1 ZNF823 DNAJC5B TREML2 DHRS7 PABPC4 TGM2 PDCD1LG2 CIROZ ITLN2 MNS1 PPM1A GPR55 TJP2 ZNF552 LHFPL2 FCRL5 TMEM25 TLR9 ACTR10 LRIT3 GPR141 ICAM3 PLEK ZDHHC18 PFKM ADCY7 PDE8B E2F3 CHPF2 CAPZA1 EPB41L1 REG3A TNFRSF13C CD300A SIAE IGSF21 GRIN3A CASP3 MNDA DMBT1 NFS1 ACADSB ARRB2 ABI3 CSF2RB ACOT1 ASB2 GAPT LRRK1 ARL11 PSMB9 TLR7 PYHIN1 MUL1 GLIPR2 GIMAP2 FCGR2C ZNF441 ADAM28 EMB SIGLEC10 DUSP4 SLC29A2 NIBAN1 SERPINB8 FNBP1L CD40LG STK10 ZNF57 PAEP ATXN7L3B MYO6 CYTH1 HOMEZ SIPA1 HAMP LY9 CXCL9 ZNF165 CARD9 CYTIP SHOC1 GPR183 CD28 STAT4 RAP1GAP CD163L1 FBXO6 PILRA CMTM7 SLAMF7 TBXAS1 CYB5D2 SIRPB2 TIMP1 CD209 GNB5 ABL2 ZDHHC20 ADA GMIP PARP8 GABARAPL1 WLS MS4A6A CENPF PTPRC ACAT1 C1orf162 NCKAP1L GPA33 FSD2 LAIR1 CCK AIM2 CLYBL NAGK KIF14 PIM2 COL6A3 RASSF5 PLA2G5 TNFSF13B CD3D TASL KLHL26 LST1 CBLB FCHO1 PLEKHG3 CXCR6 CCL3 FHIP1A NCAPH PLOD2 COQ7 CX3CR1 LMNB1 JAKMIP1 SPAG16 VAV1 LTA LRRC15 ITK FCMR PSTPIP2 XAF1 PRDM1 GBA2 NINL RGS19 DOCK4 LRP1 FNBP1 STAB2 EVI2B CXCL10 OLFM4 PLEKHO2 ACAP1 PFN1 SP140 THBS2 REEP4 CENPE THAP10 SIGLEC16 TRIM2 KIF2C PTAFR TCF7 EPB41L5 CTSW STK17B ARHGAP15 FPR2 FASLG FCGR3A RAC2 CLEC2B C5AR1 CDH1 EPHX2 MPEG1 UBASH3A CACNA2D2 JPH2 PLAC8 L2HGDH RIN3 NARS2 PIK3CD CLMN DNASE2B RUNX2 SCGB1D2 CD52 ZNF831 RNASE6 PTCRA FTL VCAN PRKD1 MAP4K1 IFI30 MAP7D1 GLRX5 P2RY6 PIGH CLEC17A IL2RA TRPM2 GMFG SH3KBP1 SLC24A4 OPRL1 MEP1A PKP4 NUDT7 IL18BP CHST11 SNAI3 HOXB6 CSK ZNF443 IGLL1 ATP5F1B NCR3 USP2 NNT GOT1 VSIR ETV6 CDH16 CCR8 MRPL49 MAN2B1 P3H1 CLSTN2 KIF11 ADAM19 DCLRE1B SERPINB9 TREM1 FPR1 SYN3 DOCK10 TRPM8 GALNT2 JAML TNFAIP8 FCRL6 CD200R1 LY86 BBS2 HMGCS1 NCAPG MLANA CAPN8 PALS1 GZMA HABP4 CEACAM21 XCL1 TLR8 CD7 GPR15 MMP25 CXorf65 RELT PIP4K2A CYP17A1 AUH LARGE2 ISCA2 CLEC9A NOD2 DLST KLRK1 P2RY12 AK7 HUNK P2RY13 LRRN1 BCL7A RDH11 CA1 LY96 ERLIN2 EFHD2 MX2 CD33 TPM3 STX11 AKNA MBNL1 LRRC49 C1orf210 LCP1 CKAP2L NLRC5 CLNK GALNT1 FCHSD2 RIPK2 BCL11B SLC1A3 GBP1 ALK RNF175 KIAA1217 IL27 EEIG2 IFNG FAM168B CD96 NECAP2 RAB31 RPP14 ACSS1 KCNN4 MYO9B CLEC7A LAPTM5 CDCA8 DLEU7 CD2 CD300LF SLAMF8 CD14 S100B ACOT11 MS4A1 NUF2 PRR11 ZNF844 TNFRSF1B CD5 ARL4C PTPN6 S1PR4 CCL22 TAGLN2 NELL2 NR3C2 COL4A3 PAQR5 ZNF684 SCML4 LILRA5 TCIRG1 ACTG2 ATP5F1A TMEM121B CCL4 ALOX5AP NLRP1 RRAGB FGR TBC1D2B BCAT1 IFNGR1 RUNX1 BTN3A2 HAPLN3 NFE2L3 GM2A STING1 C1QA ENTPD8 C16orf54 HCLS1 DDX25 HMMR ADH5 C11orf65 JSRP1 TUBA3C CALHM2 IMPDH1 KIF21B SH3BGRL3 PAK5 TLR10 PYCARD CXCR3 GFI1 SMIM43 MYBL1 CYP51A1 CGA RPL3L ADAMTS14 ZBTB32 PLLP PHYH FLT3LG RGS18 CALU PARD6B GPR171 FMNL1 TMEM116 RHOG DOK1 AXL C2 DTX3L ZNF433 IFT38 HIVEP3 SPI1 SFMBT2 PLXNB1 ITPRIPL1 HADHB DTHD1 BATF SH2D2A CD79A ADAMDEC1 TP53INP1 TOM1L1 CARD11 ARHGAP8 DNAJC27 ZFYVE21 LMO7 PEAK3 TRAT1 EHBP1L1 COL6A1 AKAP1 CSF1R TOMM20L SLA BTK LCP2 CFAP61 CD180 STAT2 BID TTC39C ADAMTS2 ACTA2 GNA15 CD84 LILRA1 CCDC141 VSIG4 RCC2 IL17RA COBLL1 CCM2 AKR1C1 HMGCR PREX1 OVOL1 ARHGAP30 CD27 TUFT1 SIRPG SIGLEC14 CD8B GZMK CNTN3 TSG101 TTC19 PNMT PSME2 NUDT15 GZMB WWOX MYO1G CSF3R PLA2G2D CTDSPL FCGR2A C3AR1 CD101 SH2B3 SLC25A4 CIBAR2 FN1 KLRC1 RASSF2 KCNMB1 CD300LB THRA AFMID RNF43 BIRC3 SDR39U1 IFI16 PTGR2 E2F7 TLR2 ZBP1 HCST RNASE3 KLRC4 CD69 IL16 CD8A ITGA4 NLRP3 TLN2 TRIM22 HK3 MS4A4A COBL CCDC88B CCR7 SUCLG1 SPOCD1 XCR1 ZC3H12D KIF15 CHFR LILRB4 ALDH5A1 GBGT1 MICB DMAC2L PTPN3 CAT CDC20 C1QB ACACB SLC39A9 OASL STK4 CCR1 GPR18 KLRC2 FNDC1 PDE4B TAGAP ZNF80 GRB7 APOB SLC2A11 CEP170 CASS4 CCL5 HYAL1 CD247 RUMY2 NIBAN3 RAB40AL PACSIN2 FCGR1A IRF6 NFAM1 CMTM4 SP110 MS4A7 SHISAL2A C5orf58 CSF1 ADORA3 SP100 RHOH SLC37A2 CDC42BPG BCAR3 MIPOL1 GAP43 EZH1 NEDD4L ABCD2 PML IL21R COL3A1 DGKA INPP5D COL6A2 BTLA ETV7 CD74 BIN2 ZNF763 ANKRD46 PTPN7 FERMT3 FAM124A MSR1 TAP2 PSMB10 MMUT TMC5 ICAM1 RGS20 NAXD GAB3 FLI1 ADGRE2 CARD16 CDKL2 S100A9 ACOT2 MYD88 VAPB C1orf216 EOMES PDCD1 NDRG2 OSTF1 ADAM12 CTSZ WIPF1 PTPN21 AVEN SACS TLR6 FBXO34 C3orf18 LILRA2 HCK SLC31A2 ARFGAP2 CD163 FUT7 C17orf75 SEC24D WNT10B CYBC1 ADAMTS12 RGS10 TMEM45A SIRPD CASP4 GRK6 CARMIL2 EMILIN2 DEGS1 SIT1 CLEC4A CDADC1 MCUB LYL1 CTHRC1 PRR16 TRIM36 KCNQ3 CLEC1B COL5A1 PANK1 EXPH5 CD3G LYZ KCNJ3 TMC8 CST7 SGO1 CSTA MADCAM1 FBXO3 SLAMF1 ADAM8 FCGR2B STARD5 GRAP2 CD300C PARP15 UTS2
